Paper: PMC11705218
Source: Rummagene, which extracts columns of genes from supplementary tables. Genes are given as human symbols even where the study used another organism, and not in the table's order.

Column: etm-29-02-12784.nxml-Table_I-Gene
Genes (11): EPAS1, FH, MAX, NF1, RET, SDHA, SDHB, SDHC, SDHD, TMEM127, VHL

Column: etm-29-02-12784.nxml-Table_III-Gene
Genes (7): FH, NF1, RET, SDHA, SDHAF2, SDHB, VHL
